Paper: PMC10994660
Source: Rummagene, which extracts columns of genes from supplementary tables. Genes are given as human symbols even where the study used another organism, and not in the table's order.

Column: elife-87674-fig4-figsupp1-data1.xlsx-C-Unnamed_0
Genes (7): FUT1, LCK, MATN1, MPP1, MPP2, MPP3, NT5C2
